Source: Rummagene, which extracts columns of genes from supplementary tables. Genes are given as human symbols even where the study used another organism, and not in the table's order.

Genes (7): GNAS TP53 EGFR KRAS PIK3CA CTNNB1 BRAF
Column: fimmu-13-973881.nxml--Gene
Caption: as broad-spectrum therapeutic cancer vaccines or adoptive immunotherapy for cancer patients, as shown in **Table 2**  Neo-antigen of common solid tumors (TCGA)(QCMG 2016)TP53KRASPIK3CACTNNB1EGFRBRAFGNAS

Paper: PMC9635507
